Paper: PMC7351614 (part 1 of 3)
Gene lists read by software from the paper's tables and supplementary files (Rummagene). Names were converted to human gene symbols, whatever the organism studied; row order is not kept.

Column: NIHMS1592411-supplement-1592411_SuppTable5.xlsx-Ext_Data_Fig_9h_-1-Unnamed_2
Caption: For two-sided Welch’s t-test (adjusted for multiple comparison) parameters, individual p-values and q-values, see **Supplementary Table 5**  Supplementary Table 5. Total proteome abundance for HEK293T deleted or not for NUFIP1 with or without Tor1 or -AA treatment for 10h. Relevant to Extended Data Fig. 9
Genes (2062): DDX6 NSFL1C OPA1 TSG101 RBFOX2 HMGB1 TF FKBP14 COPS8 CALR RAE1 NOL6 GADD45GIP1 PDLIM1 COPS2 FLNA PAM16 MLEC CSTF3 RACGAP1 IDH3A ORC4 SKP1 CDC40 RPL21 MIA3 EPN1 NDUFS4 TUBB4B RPS13 XRCC1 TSNAX CCDC12 MRPS10 PUM1 PSPC1 PSMD14 AIMP2 PSMC2 WDR5 MRPL53 YWHAE DHCR7 EIF2B1 SRSF9 HSPD1 PFAS RPL12 LAMP2 CLPB CHRAC1 PSMD11 GRSF1 METTL13 FUNDC2 DDX46 CUL4B FLII NAXE COPG1 H1-4 AIP SAP18 TIMM8B FMR1 UFL1 BCAP31 MAPK7 PKN2 TP53RK SNCA FLNB SCFD1 STRAP MRPL37 H2AZ2 TRA2A PHF6 HSP90AA1 SET APEX1 NCBP2 POLR2A NOL12 AHCY EXOSC1 POLE3 RBM8A EIF3L H4C1 NUP98 OGDH G3BP2 MRPS31 NOP14 PACSIN2 CPSF2 DCTN2 EEF2 PLOD3 PSME1 SART1 ATP6V0A1 ATP6V1C1 RPS8 H3-4 MAD2L1 HUWE1 PLIN3 MRTO4 CFL2 RPL31 DHX29 PRDX5 FTSJ3 TUBA1B HNRNPA2B1 OAT GMNN PSMG4 SRSF7 DDT ADAR RBM3 RTRAF EDC3 KDM5C GTPBP6 MRPL10 CTNND1 XPO1 SNAP23 TOP2A PRPF19 TRAPPC3 RPS3 SPR DYNLRB1 PSMB7 LIMD1 PDIA6 TWF1 ALDH6A1 ECPAS PTRHD1 STMN1 RPL35 NOC2L VPS33A ECI2 NCAPD2 MPHOSPH10 HMGN1 PPWD1 MAPK1 NUDT2 DBR1 NEFM RPL30 MRPL47 PRXL2A LMAN2 GINS1 GATD3 H1-3 TMPO DHX9 PRPF40A UQCC2 POP7 SART3 STOML2 SPAG7 UBA6 SF3A1 RPL37 HDGFL2 RPS6 SEC63 RPS19 UHRF1 PRRC2C ZNHIT6 PPP6R3 CCT2 DCPH1 PEA15 EFHD2 UBE2N PRDX2 COPG2 MCM5 SNRPA1 RPN1 NOL7 NUCLEOLIN ADI1 CLPX RARS1 ACTN4 ETFB ARF4 GNS FHL1 EIF5A IMMT THOC2 UTP11 RCN2 DUSP12 FUBP1 MTAP SNRNP200 SF3A3 NNT ORMDL3 AGK UCHL3 LRRC47 RPS25 NDUFA9 ETF1 RPS14 COPS3 MRPL49 RPL17 NSF CLTA PABPC1 FBL HSPA1B MRPS6 NUP50 RIF1 TLE1 MDC1 PPM1F RBM5 PRKAG1 AKAP12 KYAT3 UBE2C SUMO1 TXLNA HSPH1 HMGCS1 FKBP1A PPIF SMARCA4 CLTC SMAP2 LMNB1 POLR2L NDRG3 HMOX1 BRD2 PRDX3 PYCR2 HEXA RBM22 SEPTIN11 ARIH1 CCAR2 HCCS NDUFV1 IWS1 NDUFAF2 SLC16A1 PRMT3 GDI2 CMTR1 HDGFL3 LRRC59 CD47 SRI ACADM PDS5A BCLAF1 NPEPPS ATP2B4 EIF2B4 TXLNG MRPS27 UPF3B RPA2 EMC8 RAB14 PTMS SRSF11 PAFAH1B3 ATP6V1E1 GLOD4 POLD1 PTCD3 ESYT2 GNG12 RBBP5 HNRNPA3 SMC3 RPL6 ARF6 CHD4 RPL36A WAPL PTGES2 QNG1 SCAMP3 ACOT7 ATP6V1D SIN3A TTC4 AP2A1 PPP4R3A ALDH18A1 CHCHD4 NARS1 ATP5MG EPB41L2 CBR1 RPL27A CHMP3 KIF5B MAP1B EXOC2 IGF2BP3 CCT3 EPPK1 YTHDF2 TPT1 SAE1 WDR6 AAAS PSMA1 GPHN ADPRS PPIA SNRNP40 WDR73 STT3B PDCL3 USP39 TIMM50 KDELR1 LSM14B KHDRBS1 MYDGF CAPZA1 GLUL KGD4 ARL3 PEPD LTA4H UBE2I RO60 CS DLAT ATXN2L RPS5 RBBP7 GNAS DRG2 PPP2R5D NOMO2 PPP3CA ARMC1 DDX10 IDH3G TFG MRPL12 IDH1 HCFC1 HM13 HSPA4 DUSP3 SRP68 IARS1 CDC5L CHORDC1 CNPY2 RPA1 METTL14 MRPL42 MRPS5 RRP15 HACD3 EED RRP1 ACIN1 AKR1A1 DYNC1I2 CGGBP1 TNPO2 NAA38 MAT2B CHERP NKRF COA7 COX7C ACAA1 CFAP20 HDHD2 NELFCD H1-2 ADK NDUFS7 DNTTIP2 ABT1 DDX1 HNRNPDL HDAC2 LUC7L RALY ESD YTHDC2 ABCF1 REXO2 GPS1 MRPL30 CBR3 WDHD1 HP1BP3 CCDC47 NIFK SMC2 RAD21 ATP5F1B MAPRE2 WDR36 PRKACB NHEJ1 RRP12 EIF3B GCLM COASY AHSA1 RNASEH2B GOT1 SEC11C EIF4G2 PDAP1 PARK7 NUP43 COPS7A RPL38 CAMK2D ECSIT MACROH2A1 CKAP5 CIP2A UBA1 CETN2 SCAMP4 DNAJB6 PIN1 DENR POLR3F RCC1 SMNDC1 TOMM34 VTA1 TRIM33 SEH1L RAB3GAP1 P4HB C1QBP MCM7 RPSA TCERG1 RSRC1 NXT1 NRBP1 COPA CPNE3 DOCK7 BABAM1 GM2A DNAJC2 ZNF207 CHMP2A ELOC VPS26A TBCB TBCA ATXN7L3B CTBP1 CDK4 MTPAP PRMT1 GTF3C2 YY1 TOR1AIP1 ALDH2 RANBP3 HBS1L HNRNPH3 PUM3 HSP90AB1 G3BP1 HDDC2 DDX39B PNKP PPIL1 TXN RPL24 DNPH1 IRS4 DCPS SUMO2 RPL28 PLD3 GRB2 EMD GTF2F1 GNA14 CBS MARCKS ALDOA KIN CYP51A1 OXCT1 PRPSAP1 CNP MRPL11 EXOC4 MSH2 UCK2 STRN POFUT1 KCTD12 PAICS SRP14 KDM1A DPM1 GYS1 PPP2R2A ACTR1A SUMO3 SRSF10 ARL1 RTCA QKI ACLY PYCR1 NPM1 MMGT1 CKB ANXA11 MRPS35 HAGH NDUFS3 TRIM25 ATP6V1H CFAP100 DAP3 PSMA4 SMARCA5 ZC3H15 CAB39 OSTF1 RPL23 SMARCC1 SSRP1 SMC4 TRMT112 MRPS26 BAG3 MPST RPL34 NUP155 BCKDHA GNE UBE2A IMP4 ELAC2 NTMT1 ARPC4 MRPL57 H2AC20 RPF2 S100A13 HSP90B1 PPAT UMPS PLRG1 PABPC4 SKIC8 DHFR POLR2E HSPA4L PGM1 PITRM1 TMEM205 HSPBP1 SLC25A11 NUDCD2 AFG3L2 BCCIP LTV1 RPL9 VBP1 AIFM1 RBM4 GOSR1 SSR1 NDUFA6 ARCN1 DEK ATP5F1C CYB5A GLMN RAB35 SPAG9 CCNA2 BYSL TTLL12 RAB21 SUPT16H MYH9 CACYBP KPNA4 DDX23 RINT1 HNRNPK CCDC124 MRPL24 PPA1 ERAL1 DNAJA3 XPO5 TSLIG2 RAD23B TBL2 CDK11A UQCRB ADSL ENOPH1 CWC15 DCP1A SERPINB6 SRP19 HBE1 ACTR2 CCAR1 POLR2B MAT2A ASNS AP2A2 TOR1B DDX24 NUP54 MRI1 UGDH CUL3 EXOSC10 AFP ASCC3 NDUFA11 UFM1 RBMX GNAI3 SNW1 STT3A BZW1 BAK1 COXFA4 UTP4 FARSB NUP153 MARCKSL1 PPIB EEF1E1 EIF2S2 DPP3 VCP DNAJC9 XPOT PEX14 S100A11 ACAT1 IPO9 MRPL19 BOLA2B SH3GLB1 DIAPH1 CTPS1 XAB2 SUPT6H BCAT2 RPS27L ANP32B HPF1 FASTKD4 PCMT1 ENAH CALD1 FKBP5 RPL3 RPL15 CNOT10 NUP133 CALM3 PELO RAB11A DBN1 NUDT21 PABPN1 LSM12 UBE2V2 MAPRE1 RAN EIF3I IGF2BP1 LMNB2 HSD17B12 DLD RPL4 MRPS18B TPD52L2 CCNB1 MAGOH RAB6A CCT6A PSMA3 NSUN2 POLR2H TKFC DLST CKMT1B RPS11 PRDX6 MTCH2 WDR4 NHLRC2 PHB1 RPS26 NDUFA12 FXR2 PQBP1 PPP1R14B CPSF6 MRGBP RPL37A MTREX NPLOC4 CSE1L THOP1 CDK1 DDX3X PA2G4 P4HA1 IFT25 SNX12 NDUFS1 AK2 UBP1 AKAP8 IKBIP PREP CTTN RPL35A POLR1D RAP1B NDUFA7 ILKAP CRIPT SF3B5 SEC22B RRAS2 TJP1 GPATCH8 ZNF280C OCIAD1 PFKP WDR43 HGS RPLP2 NQO2 CHMP1A PLEC DTYMK API5 TFCP2 ACTB YWHAQ ZC3HC1 NAP1L4 CCDC6 MOB1B DHX30 TACO1 PPA2 PSMC1 CSNK2A2 UQCRC1 PTPA SSB ERGIC1 FSCN1 AKAP8L NXF1 PSMB3 PNP ATIC MRPL48 PPP6C XPO7 PSMA6 PRPF3 VTN PSMD13 PPP1R8 PSMD12 RBM26 NUDT5 EIF4E2 TIMM9 RPL39 MYCBP DCAF16 SRSF5 CORO7 LRRC40 UGGT1 TXNDC9 SYNJ2BP LRRFIP1 WARS1 WDR44 NAPA UCHL1 DDOST ADNP NAP1L1 AP1M1 PBRM1 PRPSAP2 UBE2L3 GDI1 DDB1 CIAPIN1 SRRT PSMD2 NCSTN PNPT1 MOGS MARK3 SYNCRIP RPL13 HNRNPA1 NENF SSR4 SMU1 TRMT1 PRDX4 RPL18 TXNDC5 RPAP3 CSK AATF ZC3HAV1 HMGB3 CAD SEC31A NUDT1 IQGAP1 RPL10A MCM6 MESD TSLIG3B PHB2 FKBP10 UBAC2 RPLP0 CNN2 DDX21 THYN1 MCTS1 BRIX1 PM20D2 POU2F1 HMGA1 PCBP1 PWP2 AASDHPPT NUCKS1 WDR3 RPL7A GFM1 DDX27 LARS2 PTPN2 ERO1A ASRGL1 MMAB RIPK1 MTDH SAFB RPS10 YWHAG HTATSF1 SPTAN1 ILF2 MDH2 CPVL PSAT1 MCM4 SRSF3 DDI2 EIF3H RNF167 EHD1 GEMIN5 A2M NDUFA2 REEP5 DNMT1 LETM1 NAA10 TPM2 CUL1 VAC14 CSNK2B EXOSC6 MTMR14 PHF10 BAZ1B RPL22 ITPA PCBP2 DCTN1 GSTM2 MAK16 PFDN5 NDC1 MRPL44 NOL9 CLTB LACTB2 MRPL41 PUF60 DIABLO CYCS CKS2 PNO1 AGPS ACOT1 RPS23 NUDT10 PARP1 POLR1E EXOSC9 PSMA2 NXN GPX4 SNX6 SMN1 CDK12 CKAP4 ACBD3 NELFB PGAM5 RPL5 EP300 SNX2 TRIM28 SMS DCUN1D5 PPID SMCHD1 H2AX PCYOX1 WDR82 PFKL HSPA5 VPS29 G6PD RPL13A SEC61B DBI RPL23A PSMC5 UFD1 KPNB1 DHX15 TIMM17B RPS18 ITGB1 MAP2K3 TARS2 IK DCTPP1 CCT7 DHX16 PBK XRCC6 PMPCA AP1G1 MKI67 MTHFD1L UBFD1 SRSF2 CDV3 CSNK2A1 YKT6 TXNDC12 RAB1A KPNA2 OXSR1 EIF3J CEP170 PRKAR1A TLK2 CLN6 LSM4 SCD ALDOC TFB1M TSR1 TEX10 PDHA1 SFPQ GIGYF2 RBM17 CD2BP2 MCCC2 MRPS22 LONP1 RPL19 SPART MRPL9 CCT8 RAP1GDS1 DYNC1H1 PSME2 MRPL38 BAG2 RNH1 DUT ANP32A SMARCD1 GSTO1 BOP1 STAMBP RANGAP1 PSMG3 MTA2 ATOX1 LMAN1 DHX57 KLC1 PFDN4 SARS2 USP10 SF3B4 CTNNB1 SUCLA2 PPP4C DCAF13 ATP12A CALU SNRPC IPO7 LUC7L2 IBA57 PEBP1 ENO1 MYH10 KARS1 MFN2 RBM10 BLVRB PAPOLA CPOX NUCB1 DIS3 IER3IP1 ATP5PB TOP1 U2SURP PUS7 CTNNA1 UTP20 CSDE1 FASN CELF1 SBDS DDX52 KIF16B AIMP1 PSMB4 SRPRA HSPE1 METAP1 NIPSNAP1 TUFM VAV2 GATAD2B ZNF638 IGF2R PRPF31 KRI1 ARFIP1 FAIM UBQLN4 CTSC RAB1B TPM3 STIP1 MATR3 RBM14 HPRT1 TMEM109 RPL32 MCM3 UBLCP1 CNN3 GAR1 ANXA7 TOMM40 HSPA14 NCOA5 RPL14 PDCD6IP TKT UBR4 EEF1B2 TMA7 NDUFB5 GMPS CYB5B TMED2 WBP11 ACADVL PAFAH1B1 VPS26C ACTR3 PPM1G UBR7 NSA2 LAS1L CCNK SF3B1 USP7 LARP7 RCC2 C1orf52 CRK RSF1 LDHA GEMIN4 HNRNPAB OLA1 EIF2S3 QTRT2 SLC7A5 ELOB EIF3F USO1 SDHA RER1 HSPA9 PEX19 FAM162A RUVBL1 TRIR EXOSC2 TMEM33 SON UBXN1 DDAH1 CA2 PSMA7 ACACA LAMTOR2 ELP1 SEC61A1 POR RRP9 SSR3 RAB9A SCYL1 MYL12B PAK1IP1 NUMA1 UQCR10 RFC1 HSD17B10 MSN IPO4 NOSIP FAU MEPCE RAP2B C1D DRG1 SAP30BP INA SAAL1 LCLAT1 RANBP1 SOD2 EPB41 ESYT1 DAD1 PSMD10 FKBP3 MTHFD1 UBE2O BTF3 ILF3 RBM42 UBAP2L PRP4K STX4 HNRNPU POLDIP3 YBX1 MRPL22 OGFOD1 DNAJC5 CAPN2 FAF2 TLN1 UPF2 CWC27 MRPS7 SEC13 AAMP ARPC2 DDX54 AP3B1 DFFA NKAP NDUFV2 ATAD3A YARS1 TARS1 EEF1A1 EMC4 PPP5C TAGLN2 AQR CAPRIN1 PLCG1 PWP1 RPS6KA3 SCCPDH HNRNPC UBE2K PMPCB MAP4 SRP72 NUDC SRRM2 SNU13 FDX1 IMPA1 NUP107 RPS4X SF3B3 YJU2 VRK1 VAT1 LYAR DPCD RAB8A BUB3 GLUD1 SFN GSTM3 TMED7 COX5A PPIC CDC34 NOP58 CDC27 LRBA PSMA5 FEN1 CHAF1A PDE12 NUP37 HDHD5 GOLPH3 SH3GL1 THRAP3 HMGN2 CLASP1 POP1 ALG6 GANAB PPCS TMEM14B NPTN RPS28 CTNNBL1 GPATCH4 PAPSS1 GNPDA1 UBA52 ME2 LIG1 WDR26 IDH3B CARM1 RPS9 RRM1 BMS1 ATP5F1A CCT4 HMGN5 SNRNP70 SYAP1 HK2 USP5 MYO1B THOC3 NCLN ITIH2 SUCLG2 JPT1 DDX42 TM9SF2 USP9X TIMM13 GABARAPL2 PRKDC KDM3B HK1 SLC25A3 CLPTM1L DNAJC7 NASP RNF20 UBR5 EIF6 MCFD2 CDK5 MIX23 CKS1B TRMT5 PPIH CHMP4A PICALM FANCI MRPL39 YBX3 PRC1 EPB41L3 PAIP1 KIF11 AP3M1 MORF4L2 H1-10 H2BC21 AK3 GLDC MRPS33 PFDN6 TOMM70 UTP15 NDUFB9 GNL3 PURA EXOSC3 SF1 MT-CO2 TRMT10C GMFG NDUFAF7 LSM14A TSFM PET100 NCAPH PIP4K2C UQCC5 PRDX1 ATP1B3 RPS19BP1 EIF3D TRIP13 CIRBP DHRS4 DDX56 TOR1AIP2 SCAMP2 PFKM SF3B6 UBA2 NAA50 PRRC2A DKC1 CSTF2 POLE4 RRBP1 HLA-A STX12 SRFBP1 AAMDC MACROH2A2 USP48 OSGEP SPCS3 PSMD6 GALNT2 NELFA WASHC2C SND1 RPS2 ALDH7A1 RRM2 INIP RACK1 GCN1 SNRPD1 EIF5 ATP5PO HAX1 SUGP1 GET4 PDIA3 CHLSN RBM39 PSMC4 ZNF326 SNX5 GLO1 FAHD1 TBL3 MAP2K1 HNRNPD PCNA PGAM1 WDR77 EIF3M CD59 SNRPB NOB1 MYL6 SETD5 LYPLAL1 RAB18 PDS5B EPRS1 CBX5 TMEM263 UBA3 PSMD8 HIBCH PRMT5 PNPO EIF4H ADRM1 COX15 NFU1 DYNLL2 ADH5 PDCD5 ADSS2 VARS1 HNRNPUL2 DDX47 COA3 PCBD1 CD276 RBBP4 APMAP BID SDF4 EIF4A3 HDAC1 HDGF TPI1 PPP2CA TCP1 PUS1 SYMPK AARS1 VDAC3 AK4 VPS35 RFC4 POLR1A CCDC43 DDX5 EXOSC8 RPL8 DBNL PGLS RPL11 ANKFY1 GTPBP1 CANX NADK2 U2AF1 GSS CRYZ HADH RNPS1 CNIH4 TRIP12 SRPRB EBNA1BP2 CDIPT SEPTIN7 NIT2 GLRX3 PRKACA EIF4G1 PES1 ANXA5 GSTP1 PSME3 SLIRP CPSF3 NUTF2 INTS3 RABL6 HIBADH TBC1D13 LZTFL1 TP53 BTF3L4 PITPNA ORC3 ERP44 PREPL CTBP2 WDR33 TCEA1 HADHA XRN2 SF3A2 PSMD4 URB2 ATP2A2 UNC45A MCM2 NAMPT PKM VIM EIF4A1 TIMM44 ANAPC7 AHNAK HNRNPH1 DRAP1 SORD KHSRP HLTF CLIC4 BMI1 LBR HSBP1 TOMM22 PDXK MRPL1 AAR2 PYGL ANXA2 FABP5 CASK BAIAP2 NCAPG PMM2 XRCC5 JMJD6 CAPN7 SEC23IP MRE11 FKBP4 PIN4 ALYREF NUP160 PTGES3 NOPCHAP1 MAPK3 SLC25A5 SERBP1 SHMT2 UBA5 RPL36 IVD YWHAH ATXN10 WDR75 PCF11 HINT2 COTL1 PSMB6 FAM3C HSPA8 RFC5 STK26 MRPL54 STUB1 ASPH AARS2 CCDC51 CHD1 OCRL CLPP MANF LARS1 SERPINH1 COQ9 CYRIB SNX4 MIF HADHB BAG4 LUC7L3 SLC25A6 TWF2 PGM2 GLS THOC5 EHD4 TFRC FUS TATDN1 PLOD2 LSM6 ARL6IP5 RIOX2 SRSF1 BAX LYPLA1 WDR18 RPL27 GRHPR HAT1 EXOC5 GK3 KPNA3 GABPA PRIM1 PTPN1 PDCD6 RPL7 POLA1 EIF4E TSPO RPL26 CRNKL1 ACTL6A SNRPG AP1B1 NCDN EIF5B PSMB1 FRA10AC1 PDHB RAB10 POLR2J TOP2B VPS4A TDP2 TNPO1 EDC4 LTN1 APEH NT5DC1 CDCA8 DNAJC8 NONO SNRPD2 CNDP2 EEF1G BDH2 NUDCD3 NRDC TERF2 ARF3 METAP2 HNRNPM NDUFS2 CDC73 GBA1 VAMP2 APRT RCN1 RBM34 SUCLG1 SEPTIN6 IPO8 VAPA RUVBL2 USP15 PPIL4 CUL2 ABHD10 EDF1 MRPS25 ARL2 GSPT1 NACA RFC2 TIAL1 GRPEL1 OXA1L TOMM20 PGM3 YWHAZ EIF4EBP1 COPS4 MRPL14 NOLC1 POLR1C ECH1 PCNP MAN1A1 DDX18 RPS21 BRD3 YWHAB CDK2 CISD2 GID8 NT5DC2 HNRNPR PTMA POLR1B RNPEP AP2S1 MRPS9 GFPT1 HNRNPCL1 HNRNPF ABCE1 FAM50A APIP FIP1L1 CAPZB PITHD1 TFAM LAMP1 RPS12 PPME1 PRPF6 RNASEH2A HNRNPL LRPPRC ABCF2 GHITM MCMBP ATP5ME EGLN1 UBQLN1 PAFAH1B2 GART TMX1 ATP6V0D1 TXNRD1 CWF19L1 NAA15 HMGA2 GMPPA PSMD7 HDLBP PPT1 ZC3HAV1L BNIP1 BOLA1 SLC25A4 SENP3 PDIA4 PDXP U2AF2 RPS3A TMED10 EIF3K UBE2V1 PBDC1 PHGDH FH IST1 SPTBN1 EZR ZNHIT2 PITPNB IMPDH2 ATP5F1D RPL10 EIF3E CNOT1 NUP205 CFL1 RPS15 TMEM43 FAM120A CDC42 DACH1 NUP93 MYG1 DHPS CLINT1 TPR GLRX5 MCRIP1 KIF2C SEC23A COX7A2 SCP2 TCOF1 SAMM50 MGST2 UBTF SMARCAD1 HECTD1 KIFBP AMOT STAU1 VAPB CAPN1 IARS2 GPI LDHB COPB2 DPYSL2 TIMCC SDHB RB1 PGRMC2 ATP5MF HNRNPA0 MAGED2 SKIC3 RPN2 MPG KIF4A PNN GTF2E1 ESF1 EEF1D BCS1L VDAC1 EMC7 HSD17B4 SLC25A13 RBMS1 BLMH GAPDH ERP29 MTCH1 VDAC2 SSBP1 PGK1 RTN4 TTC9C GSTK1 BSG FANCD2 DYNLT1 ARF5 CUL5 MT-ND6 GRWD1 CEBPZ PSMC6 SUPT5H PRKCSH THOC1 MT-ND4 CMAS RPL18A TUBG1 IMP3 KIF23 MRPS23 PGD DCXR NUP62 ACAT2 SRPK1 DNAJB11 ST13 ARHGDIA TARDBP THUMPD1 PPP1CB BAG6 ETFA EIF3A PHPT1 NCAPG2 PSMF1 ZC3H14 PPP1R12A CBX3 C8orf33 NUDT15 PTBP1 PFN2 RAB7A CPSF7 ELAVL1 WDR12 CLUH NTPCR HYOU1 TMEM115 ARL8B RPS17 PSMB5 IPO11 HMOX2 LARP1 CSNK1A1 BZW2 TAMM41 COX6B1 ALDH3A2 COX4I1 CARS1 PLS3 SUB1 SNRPE CLIC1 DNAJC3 XPNPEP1 RPS16 TALDO1 GAPVD1 TBC1D15 PRRC1 PMVK TBL1XR1 EXOSC7 TYMS CCT5 SCPEP1 RRP1B PPP2R1A EFTUD2 PAK2 RTCB SLC1A5 OSBP PSIP1 DNAJC11 PSMD3 GOLGB1 ALDH5A1 CDKN2A SHTN1 MAP2K2 FXR1 MDH1 ATG3 PPP1R2 WDR1 CHMP2B CHCHD3 IRF2BP2 EIF3G ACAA2 DDX19A CPNE1 NAA25 PDCD11 PPP1R7 EIF3C TM9SF3 CLN5 USP14 RBM27 PSMC3 NCBP1 ACO2 DDX51 RBM12 GIPC1 NDUFC2 UCHL5 MRPS2 EIF2B3 COPZ1 HMBS NAE1 KRR1 ANKRD17 IDE EXOG RECQL DIMT1 UBE2M GTPBP4 TTC1 ENSA GOT2 CHTF18 FHOD1 PRPF38A NDUFA13 EIF2AK2 BAZ1A NSDHL OSBPL11 RPS15A TBCE TMCO1 COPB1 PSMD1 AGL ZNF503 BCAS2 ABRAXAS2 RDX CAPZA2 GOLT1B RRS1 PPP1CC GNL3L RSL1D1 ATP5IF1 UQCRC2 SRSF6 EMG1 AHCYL1 RBM28 CHTOP SFXN1 DAZAP1 DNM2 RAB5C SLC25A10 NDUFAF3 CMBL NOC4L BRD4 QRICH1 ALDH9A1 ATP1A1 POLR2C ARL6IP1 LAP3 HSDL2 GTF2F2 NANS KTN1 CAP1 RAD50 ABHD14B EMC1 STX18 CAND1 ATP5PD MPI SOAT1 SNX17 ANXA6 WDR48 DHX36 HNRNPUL1 PIGK MAP4K4 LARP4B NOP56 NOP2 PSPH PPIL3

Column: NIHMS1592411-supplement-1592411_SuppTable5.xlsx-Ext_Data_Fig_9h_-1-Unnamed_3
Genes (1968): SEC63 FKBP3 DDX56 MDC1 LTA4H LSM6 ARHGDIA MEPCE CNOT10 POLR2A NOP2 UHRF1 VPS4A FAU GLUD1 EPB41 VBP1 DCXR TSR1 TWF2 GDI1 WDR18 PPCS GRWD1 RAB10 PPM1F ACTR3 VPS26A TMPO RER1 FASTKD4 MTMR14 SARS2 CYRIB COX15 RPL32 RINT1 RNF20 NDUFA2 TM9SF2 DLAT RRM1 PTGES2 MCM3 MRPL14 CFL1 GLS MATR3 CDK2 PELO LUC7L3 PSMB4 IVD MGST2 HDGF VPS35 RPL22 MRPS27 MCM5 IMP3 UBA5 DLD MOGS SLC7A5 UGDH IMP4 TACO1 PMPCB THUMPD1 DIAPH1 CNOT1 RPL18A GANAB FANCI HGS EIF3D EIF3J TJP1 DDX5 USP10 GDI2 GOSR1 TIMM44 PSMD11 TSNAX LDHB NUP155 BAG4 CARS1 PLEC TM9SF3 SRP19 GBA1 GLUL SEPTIN11 CSDE1 FAF2 SAP18 PREPL SRSF6 AKR1A1 RRP1 HSPE1 NDUFA6 P4HB EMG1 CAP1 PPP1CC GFM1 PRPF31 CCT8 EXOC5 VDAC1 PHGDH FXR2 WDR75 PYCR2 CDIPT EMC7 AMOT AK2 GTF2F1 COPA ALDH5A1 UBA2 PUS7 PYCR1 EIF2B4 DCAF16 FAIM CPOX RSRC1 ATXN7L3B GRPEL1 HNRNPA0 ORC4 PCBP2 CUL4B PNO1 NUP98 MRPS33 COPZ1 CLPX CLN6 MAPRE2 RPL23 CTSC LBR AIMP1 OSTF1 TMCO1 NOL9 NONO CUL1 GAPDH PDXK CALR MRI1 RAB21 EFHD2 MAP2K3 TFRC GART SAE1 QRICH1 UBAP2L THOC2 LUC7L2 CCNB1 PSMA1 TLN1 CTNNA1 ARL6IP5 RPL6 DIMT1 DACH1 RPN1 EHD4 LACTB2 NSFL1C CHORDC1 PEPD IARS2 DBN1 UQCRB DNAJC7 DYNC1H1 HNRNPU WDR3 NUMA1 NSUN2 EXOSC1 PRPF19 UBA52 SF3A2 BLMH OCRL CAD LRRC47 RPS14 CUL3 CORO7 GNL3L TMEM115 PSMD3 PDIA4 PSMD8 HNRNPUL1 LARS2 ADI1 AFP UBQLN1 TTC9C PSMC5 UBE2M ADPRS ZNHIT2 SDHB LARS1 VPS29 XRCC6 DKC1 EIF4EBP1 RPL7A CCT4 AIMP2 SNX4 MFN2 SRPK1 AK3 REXO2 NNT DHX29 TBL1XR1 RPL10A VAV2 GEMIN5 DDX39B OGFOD1 EXOG HNRNPUL2 PLOD2 TAGLN2 SLC1A5 ZNF207 PGM3 PPA2 TDP2 RAB11A LIG1 PIN4 DHX30 HSD17B4 HK2 BCCIP NDUFS1 CHMP1A ATP6V0D1 TIAL1 DYNLT1 DDX27 RANGAP1 MRPL39 AHNAK PSIP1 PFDN4 BTF3L4 CSTF3 TRIP13 EMD WDR77 PFDN6 MCM7 VCP PSME2 DBNL PFKL CDK5 RPS19BP1 PSMD4 NTPCR RRP15 STX18 CLPP YWHAZ HMGCS1 UQCR10 PDS5A URB2 CAPZA1 RNPEP CUL2 DDX23 DHRS4 SNRNP200 PRPSAP1 DDX6 UBA3 KRI1 HBS1L CCNA2 PGM2 RPS5 NCOA5 LSM14B HNRNPA2B1 LTV1 PPME1 INTS3 PPP1R8 CPNE1 AKAP8 MACROH2A1 EXOSC6 EIF2B1 POLA1 GYS1 ERAL1 DDX18 GET4 AHSA1 PTBP1 TOMM22 CTNNBL1 TLE1 CLASP1 POU2F1 TIMM9 TYMS RPL11 ATP5PD POP1 CHERP RNASEH2A TOR1AIP1 YWHAQ SEC11C NUDCD3 PABPN1 SRSF7 CD47 PDS5B ATP1B3 EIF4G2 MRPS9 AGL ATG3 PSMG4 COA3 TIMM50 USP39 PTMS ACADM SAMM50 ZC3HAV1 PSMA7 EXOC2 CDC34 CTNNB1 PRP4K GNAI3 NDUFS3 SUGP1 WDR73 SRSF11 DDX47 SNX17 CSNK1A1 KCTD12 VAMP2 BMS1 NHEJ1 VTN CAPZB PIP4K2C SEPTIN7 PPWD1 NXF1 RAB6A ALDH18A1 NUP62 RUVBL1 KLC1 DDX24 YARS1 YTHDF2 SMCHD1 SEC23A PSMC1 NUDT10 API5 THOP1 PIGK PSMF1 EIF4E TMEM43 RPL28 KHDRBS1 UCK2 GNA14 IMPA1 ERP29 RPS27L NANS TRIM28 SHMT2 OLA1 UCHL3 ARL6IP1 EBNA1BP2 BAZ1B COPS2 ATP5F1C YWHAB HBE1 DFFA POLDIP3 VAPA PRPF3 HLTF CLTC KIF4A EIF5A KARS1 BAX ATP5ME G6PD PCYOX1 NSDHL OAT FLNA MIF SCCPDH AIP C1orf52 NOL6 GLDC ZNF638 RPS21 ASNS SSR1 UBA6 HDAC1 PPIL4 NDUFS2 FAHD1 SERPINB6 MTPAP POLR1A METAP2 ILF2 DNTTIP2 PPT1 NUDT21 TRMT1 COPS8 NDUFV2 HP1BP3 MT-ND4 IQGAP1 CCDC43 SRPRB DPM1 POLR2C SMC2 WDR36 CLTB GSTM3 NUDT5 HMGN1 MPI CTPS1 TRA2A LARP7 SF3B1 RPL36 NSF GOLGB1 RPS11 KDM5C HK1 EEF2 HADH CKAP5 TCOF1 SUCLA2 ATP6V1H SPTBN1 GATAD2B SPR MTDH FUBP1 PEBP1 ANKRD17 GLOD4 MRPS35 PUF60 HTATSF1 COTL1 MIX23 PPP5C SET EMC1 ZC3H14 PFDN5 CSNK2B SRSF1 TUBA1B BRD2 NUP93 DNAJC8 COQ9 POLR2H ATP5MG CAPN7 EPRS1 VRK1 FANCD2 RPL12 RCN1 PACSIN2 HNRNPK DHCR7 HCCS HDDC2 PABPC1 ADK ATP5F1B YKT6 FAM120A ACO2 IBA57 PSMA2 CSTF2 TXNDC12 CLPB AARS2 SERPINH1 DDOST GABARAPL2 CSE1L H1-2 TMED2 RUVBL2 PSMD2 PSAT1 DBI CCDC6 VAT1 NDUFB9 ABCF2 ADNP PFN2 PRKAR1A PNPO ABCF1 MT-ND6 FH UTP20 VPS26C ACIN1 MAGOH ZNHIT6 CDC40 TCP1 MRPL49 BABAM1 BID SSRP1 TSLIG2 GTPBP6 METTL13 NDUFA12 PRKACB DCTN2 THOC3 COPS7A MRPL9 RCC2 EIF2AK2 OSGEP NAE1 UBR4 MTHFD1 SYMPK ECI2 SLC25A11 RPL31 NCAPH MARCKSL1 PSMD10 MRPL12 MRPL22 RPL24 THRAP3 MLEC GEMIN4 PBK MAPK7 DUSP3 SEPTIN6 MARCKS PPP1R2 ZNF326 NIPSNAP1 EIF4E2 EMC4 PDCD6 CEP170 ADSS2 MMGT1 CAB39 PSPH PITHD1 CNPY2 MRPS22 BUB3 HECTD1 TCEA1 POLR1C AQR ESYT1 RAB18 SCYL1 STAU1 BOLA1 PPP2R1A RPL35 PRMT3 ACTR1A UBAC2 RPL17 SFXN1 PDXP STRN HMOX2 VAC14 AHCYL1 GRB2 CHRAC1 RAP2B FRA10AC1 MRPS5 HNRNPC CMBL TXLNG EIF3B NAPA ACAT2 PSMA5 PLS3 ATP6V0A1 XPO5 COPS4 PPID TRIM33 MANF GPX4 FUS CDCA8 TXLNA PPIL3 BAZ1A CLIC1 GNE BSG RPL37 NUP133 RIF1 TUBB4B CDC42 COXFA4 RBM28 MCM2 KDELR1 SPTAN1 ANXA5 DHX9 IGF2BP3 TIMM13 NAA25 PRPSAP2 RPS3A SCFD1 DNAJC2 MTREX MTCH1 OCIAD1 SNRPD1 DCTN1 POP7 INA HSPBP1 DIS3 HNRNPF DDX46 PCNP CCDC12 SEC61A1 EPN1 KPNA3 UQCC5 PRDX2 PIN1 FKBP1A FSCN1 A2M SMAP2 SF3A1 MYH10 ORC3 CNN3 IDE BRD4 IER3IP1 BYSL ZC3HAV1L HYOU1 TPI1 RRP9 SEC23IP CALD1 ATP5MF DPCD TTC4 CAPZA2 SIN3A EIF3G PDHB SCP2 H2AZ2 GNPDA1 POLR2E STMN1 DBR1 GHITM SAFB RPS12 HSD17B12 PFKP GAPVD1 TCERG1 UCHL5 PAICS NXT1 NDUFA13 MRPL42 NDUFAF7 NCAPG2 LRRC59 GMNN IPO8 PGRMC2 XRN2 TNPO1 POLR3F MRPS31 SCPEP1 PURA PLOD3 PSMA3 NUP50 BCAT2 ACOT1 TWF1 IDH1 DCUN1D5 RTCA CALU MRPS23 KIF2C FAM50A NDUFA11 PAFAH1B3 MAP1B PHF6 AP2S1 RPS6 RBM34 SF3B5 TMEM33 ATP12A GAR1 CEBPZ SRFBP1 PRMT1 MRPS7 CDK1 CLTA PPIC TERF2 EIF3H ACLY ARL3 NCAPD2 NPLOC4 CAPN2 BCLAF1 NOMO2 UCHL1 RBM12 WDR12 BAIAP2 UBLCP1 CIAPIN1 RAB9A EFTUD2 PPP2R5D PRIM1 SLC25A13 ARIH1 RANBP1 CMAS MRGBP EPB41L2 LARP1 FXR1 PSMC3 PPIL1 UBE2A KRR1 PTGES3 RO60 USP48 MYCBP UTP15 AAMP KDM1A CYB5A TBCA PRKAG1 RPL13A TOP2B PAFAH1B1 RAD23B PRPF6 PGD EDF1 NOP14 NOB1 LAP3 NKAP GLO1 MAP4 MDH1 ATP6V1C1 NAMPT MCCC2 MRPS2 STX4 HSPA8 UFM1 ABCE1 GRSF1 WDR82 TBL3 EEF1B2 MRPS18B SRP68 SFN CANX LUC7L YBX1 EIF2B3 GTF2E1 CA2 HNRNPH1 CKS1B KIF23 IDH3B UBE2V2 DRAP1 MPST HDLBP RACGAP1 HSPA4L CD2BP2 RDX REEP5 PAFAH1B2 RNH1 NAP1L4 EIF3K DCPS UQCRC2 RPS9 HDAC2 DAD1 EIF2S2 TPM2 C1QBP TKT PPIA PARP1 HSP90AA1 SPAG9 IARS1 LETM1 CELF1 ANXA6 AGPS SNRPD2 HAX1 ETFB ALDH2 USP5 ILF3 BCKDHA SH3GLB1 PEX19 SLC25A4 FKBP5 RPL14 CPSF6 PITRM1 SEC31A HSPA9 CTTN NOP56 EIF4A1 RBMX TOP2A PAPOLA GSTM2 RAB1B NDRG3 GSTK1 SND1 RPL10 TATDN1 MAPRE1 CHMP4A PLD3 CAPRIN1 PGK1 DYNLL2 NUDT15 SRP14 NOC2L SF3B4 STUB1 GK3 CNDP2 APIP MRPL38 RFC4 CBX5 CARM1 LRBA HMGB1 AATF SSBP1 UBE2I RBM27 GMPS PSMA6 XPO1 MRPL44 VDAC3 EXOSC10 RPL23A ENSA PSMB5 ACAA1 CACYBP ACOT7 BCAP31 PPP2CA MOB1B FKBP10 TRMT5 RFC5 RANBP3 LYPLA1 TPM3 RAB7A NUDT2 DDX1 COASY ELAC2 IST1 HNRNPA3 CRNKL1 DHX16 SNRNP70 GCLM FKBP14 CDC73 SUMO2 ABHD10 CIRBP LRRC40 EDC4 DHX57 TOMM20 RPL5 FASN MSH2 HNRNPL CTBP1 NAA15 PSMC2 WDR6 KDM3B EHD1 BOP1 PAM16 SNRPC ATP2B4 CCT5 RBM17 RPS25 PHB1 TSLIG3B BAG2 U2AF2 PPIH NACA KIN PHB2 SNX2 CDV3 RPL21 XPO7 CHD1 CD276 WDR5 KPNA4 DCAF13 MTA2 GPHN EXOSC9 CSNK2A1 PPM1G CD59 PKN2 TBCE SCD FDX1 PDCD5 RAB3GAP1 IMPDH2 HNRNPM MRPL37 HNRNPR CDC5L SSB NOC4L CPVL ATOX1 EEF1A1 PGAM5 SCAMP3 LONP1 ALDOC PREP DAZAP1 CASK CHCHD3 DDAH1 TIMM17B SOD2 SNRPE TARDBP MRPL53 CCT6A PTPN1 DDX51 STIP1 GNL3 NEFM PWP1 CWF19L1 HDHD2 APEH PRDX6 SRSF2 HSPD1 HSPH1 RSL1D1 DYNLRB1 U2SURP SMARCA4 TMEM109 MYH9 TAMM41 EIF6 RPL18 NRBP1 ACACA AIFM1 TIMCC NDUFS4 RPL36A ADH5 UBFD1 SART3 H2AX HPRT1 ARF5 PABPC4 PDCD6IP ARL2 DDX54 OSBPL11 RPL30 PRDX3 LCLAT1 CHD4 OXCT1 CDK4 EXOSC8 GPATCH8 ARCN1 FEN1 TXNDC5 CGGBP1 TIMM8B ALDH6A1 PDCL3 EXOSC3 DLST HADHA FHOD1 NCDN TRIM25 CFL2 PHF10 IRF2BP2 SKIC3 YY1 XPOT KGD4 SNRPA1 PMPCA MMAB METAP1 RBBP4 DPYSL2 RSF1 EIF3A FIP1L1 NUP160 HMGN2 SPCS3 SMARCA5 SLIRP ETFA CDC27 EMC8 THYN1 NCBP1 PKM NPTN LYAR NAP1L1 ENAH CHTOP POLR2J MRPS6 ASCC3 MRPL1 C1D AKAP12 PTCD3 QKI PRKCSH MAD2L1 TBCB MAP2K2 DUSP12 NIT2 STOML2 RPS2 EIF4A3 SEH1L CYCS GRHPR HSPA5 TOMM34 RAB8A PPP3CA VIM TRAPPC3 NDUFB5 LAMP1 HNRNPCL1 DNAJC11 PSMD14 PPP1R12A ECH1 GPATCH4 ARFIP1 GSTP1 CTBP2 SMC4 MORF4L2 MRPL11 ALDH7A1 EGLN1 ECPAS FMR1 PSMD1 CNP PNN TRIP12 NRDC EXOSC7 LMAN1 PRDX5 DDX42 USP7 AP1G1 PRRC2A PARK7 SNW1 SMARCC1 DDX10 COX4I1 RPS13 ATP2A2 H1-10 IPO7 CTNND1 UFL1 NDUFAF2 BRD3 IK SSR3 HSDL2 RPS15A PRC1 CDK11A EED QNG1 NKRF DENR STT3A DNAJC5 HADHB UPF3B PPA1 RPL38 PNPT1 KIF16B GTF2F2 COX7C SNX5 CYB5B EIF2S3 PAIP1 NT5DC1 AGK TMA7 STAMBP DNAJA3 PPAT PRDX4 VTA1 POLR2L GLRX3 SCAMP4 APRT UBP1 CCDC47 ATP6V1D GOT1 CPSF2 SART1 NT5DC2 UBR7 GIPC1 SKIC8 ARF3 NENF YWHAH ALYREF POLR1E TBL2 SUB1 ATP1A1 RFC2 SNAP23 PTMA RAP1B RPS23 PSMB1 PNKP CPSF3 EEF1D EXOSC2 RPL9 USP14 PICALM RRAS2 POLR1B RAE1 RBM39 TPT1 GID8 LAMTOR2 ENO1 ESD RBFOX2 ZNF503 IGF2R CRIPT EPPK1 RBM22 COPG2 BAG3 TSG101 RALY MAPK3 FABP5 NOSIP NTMT1 SRRM2 SERBP1 PSME1 MSN RPL26 SMC3 AFG3L2 ATXN10 CNN2 ATP5PO ARF4 RAN MAT2B NUTF2 ADAR RAB5C TLK2 SAP30BP LMAN2 NUP107 CSNK2A2 RRP1B AP1M1 MAP4K4 PTPN2 DNAJB6 STT3B NHLRC2 RPL34 TP53RK SMS IMMT GOLPH3 HNRNPD HUWE1 DNAJC9 BAK1 TPD52L2 MRPL19 CHAF1A SOAT1 DCTPP1 RBM3 TARS2 ANP32A RAD50 KIF5B HMOX1 SYAP1 SORD NUCKS1 EEF1E1 LYPLAL1 DOCK7 SMARCD1 DHPS MPHOSPH10 DAP3 TBC1D15 HSD17B10 TTC1 TPR TARS1 EIF3F COX6B1 DRG2 LAMP2 IGF2BP1 TOP1 HEXA PLRG1 EIF3I AAAS EZR FKBP4 CLINT1 PLCG1 ATAD3A NOPCHAP1 ZC3HC1 RPL37A PSMC6 THOC1 AP2A2 UBE2L3 PPP6R3 CPNE3 PUS1 RNASEH2B DIABLO FLII AP2A1 ADRM1 ACTN4 CHCHD4 LAS1L HMGN5 LMNB1 CETN2 TTLL12 CWC15 TMED10 GMPPA PAK1IP1 NXN EIF3E TFAM RBMS1 ME2 COPS3 GSS PRXL2A USP9X UBQLN4 MCFD2 ALDH9A1 SRRT RPSA HNRNPH3 SUCLG1 PYGL TXNRD1 CDK12 DHX36 DDX3X VAPB MRPL54 SRP72 WDR44 PSMD12 PSMD13 DDI2 GABPA KPNA2 CCT7 UBR5 MRPL48 NCBP2 EIF4H RPS28 RAB1A KHSRP EIF3C CAMK2D MARK3 CKAP4 CWC27 TUFM RPA1 DDX52 SFPQ PFKM NOP58 SUMO1 PSMD7 MIA3 PRPF40A RARS1 PRKDC RPLP0 RPS3 HSBP1 TFB1M CS FLNB GTPBP1 TOR1B GLRX5 HNRNPA1 CAPN1 LZTFL1 TUBG1 PSMC4 CHLSN ACTB HAGH RPL35A PCF11 COX5A CCDC124 EXOC4 RRM2 RABL6 RNF167 NSA2 APEX1 XRCC5 CLN5 EIF4G1 SAAL1 MRPS26 PDCD11 H3-4 FARSB PRMT5 PCBP1 BDH2 ORMDL3 TXN GNAS FBL RPLP2 SLC25A3 OSBP UBE2K SNX6 ECSIT DNAJB11 HCFC1 RAB35 ALDH3A2 RRS1 WARS1 HIBCH EEF1G RPS18 PDHA1 OXA1L COPB1 MRPL10 CNIH4 MTCH2 PPIB AKAP8L DYNC1I2 SBDS STRAP RRP12 MRPS25 SSR4 DPP3 RBBP7 RPS15 IPO9 TFG SNCA PAPSS1 SNRPG LRPPRC MT-CO2 CCDC51 ATP6V1E1 UNC45A EIF3M PM20D2 SRSF5 G3BP2 PPP2R2A PDIA6 IRS4 JMJD6 USO1 H2AC20 EIF5 RPS6KA3 ARPC4 RPA2 CPSF7 AAMDC LSM4 PDE12 WDR1 NOLC1 SRSF3 PBRM1 GSPT1 RPL3 ATP5PB UBTF SUCLG2 NAA50 TEX10 HINT2 UBE2C RPL4 PRPF38A RPN2 POLR2B TBC1D13 H1-3 AP1B1 RPF2 ANXA2 GM2A ACAA2 RAD21 NDUFV1 RAB14 XRCC1 SUPT16H THOC5 GPI POFUT1 RCN2 MAPK1 SMNDC1 NUDCD2 G3BP1 SYNCRIP GLMN BCS1L RPS8 MCM6 MACROH2A2 GNG12 TMX1 PGLS RPL27 CHTF18 NOL7 FHL1 DDX21 TFCP2 DDX19A DNM2 NUDC RB1 COPG1 SF1 ATP5IF1 SNRNP40 AP3B1 NOL12 PCBD1 NCAPG WBP11 AP3M1 SLC16A1 MYG1 DTYMK RBM26 GFPT1 VDAC2 GALNT2 ITGB1 PRRC1 NDUFA9 SPAG7 ESYT2 DCP1A ALDOA SYNJ2BP FUNDC2 ELAVL1 LIMD1 NUDT1 UBE2N CRYZ IWS1 ETF1 EPB41L3 GADD45GIP1 PCMT1 S100A11 SNRPB RPL15 SCAMP2 PEX14 EP300 MRPS10 PQBP1 TXNDC9 DUT RTN4 RPS16 LARP4B MYO1B CCAR1 MAP2K1 EIF5B SLC25A10 PGM1 NPEPPS UPF2 C8orf33 P4HA1 RBM10 MDH2 NDUFA7 RAP1GDS1 UQCRC1 RPAP3 SNX12 ST13 ACTL6A SF3A3 BTF3 WDHD1 PRKACA ESF1 H2BC21 PET100 MKI67 RBM5 WDR4 NUCB1 SKP1 NARS1 ANAPC7 STX12 VPS33A CLPTM1L LTN1 NPM1 CDKN2A UBXN1 RPL19 BAG6 ABHD14B LSM14A BZW1 COPB2 PDAP1 LDHA IPO11 ITPA RPS19 COX7A2 MTHFD1L RNPS1 ERGIC1 PRDX1 PA2G4 DRG1 ARF6 NUP153 HM13 DEK WDR43 GOT2 NAA10 TSFM BCAS2 GMFG RFC1 ACTR2 HNRNPAB AHCY IDH3G TALDO1 TSPO PES1 YWHAE HIBADH CBR3 LMNB2 UGGT1 PPP1R14B KIF11 CCT3 EIF3L PPP6C MRPL41 POLE3 SETD5 MYL6 OPA1 ASRGL1 SEC22B AARS1 CLIC4 ASPH ABT1 PAK2 HMGB3 CSK PCNA RPS4X PDLIM1 HMGA1 FAM162A TMEM14B ANKFY1 PPIF IKBIP TF TOMM40 POLD1 SF3B3 HMBS HSP90B1 HSP90AB1 ARPC2 XPNPEP1 CHMP2A GTF3C2 CAND1 NQO2 ATIC GTPBP4 ATP5F1A RPL7 MCM4 NASP BLVRB DNMT1 INIP SLC25A5 METTL14 POLE4 SLC25A6 RPL27A RECQL BNIP1 RPL13 POR NFU1 MPG ZNF280C AAR2 PSME3 DDB1 MCMBP MAGED2 ACADVL SENP3 GOLT1B IPO4 PSMB7 PRRC2C PPP1R7 RBBP5 SUPT5H HSPA14 NDUFS7 ACAT1 PSMB6 SMARCAD1 YJU2 TRMT10C CYP51A1 TP53 PUM1 CCNK CHMP2B XAB2 SRI MTAP ANP32B BRIX1 ARL8B GNS CCT2 ILKAP S100A13 SON UMPS UBA1 PITPNA DDT ATXN2L PTRHD1 RBM42 SDHA CISD2 SMU1 SEC13 SUMO3 BZW2 UBE2O PPP1CB SUPT6H MRTO4 WDR26 MAK16 MRPL47 GSTO1 RCC1 POLR1D ZC3H15 SRSF9 HAT1 IDH3A SEC61B WDR48 DHX15 EDC3 KTN1 PHPT1 MAN1A1 ERP44 PFAS CRK PSMB3 ANXA11 LRRFIP1 RPS10 SDF4 GPS1 PITPNB NDUFAF3 PPP4C PMM2 PEA15 CUL5 OXSR1 PDIA3 YWHAG NCLN CKB PSMA4 USP15 CKS2 RPL8 PSMG3 KPNB1 WDR33 TRMT112 PSMD6 ADSL TMEM205 PSPC1 MRPL30 ENOPH1 RIPK1 NUCLEOLIN ANXA7 NUP43 ITIH2 AASDHPPT PNP TNPO2 RBM4 PMVK H1-4 NUP37 YTHDC2 MCTS1 MAT2A FTSJ3 NUP205 GIGYF2 HMGA2 ALG6 GINS1 IFT25 OGDH TOR1AIP2 APMAP NCSTN PLIN3 ATP5F1D ARMC1 RRBP1 HSPA4 MRPL24 ACBD3 SH3GL1 DNAJC3 ARL1 NUP54
